Paper: PMC11558919
Source: Rummagene, which extracts columns of genes from supplementary tables. Genes are given as human symbols even where the study used another organism, and not in the table's order.

Column: ETJ-24-0162.nxml-Table_1-Gene
Genes (11): CPT1A DIO1 EEF1A1 G6PC1 HPRT1 KLF9 PCK1 TBL1X TBL1XR1 TBP THRSP

Column: ETJ-24-0162.nxml-Table_2-Gene_symbol
Genes (7): CPT1A ELOVL2 FBP1 G6PC1 HMGCS2 KLF9 PCK1
